Paper: PMC7242917
Gene lists read by software from the paper's tables and supplementary files (Rummagene). Names were converted to human gene symbols, whatever the organism studied; row order is not kept.

Column: 6128341.f1.docx-0-Unnamed_0
Caption: Table S1: list of the main overlapping genes. Figure S1: (A–C) the GO analysis of DEGs in NGO group versus NOR, CP, and NNGO, respectively. (D–F) KEGG analysis of those groups. Figure S2: RNA-Seq analysis of NGO vs. other groups. (A) Volcano plot to identify the fold changes and statistical significance. (B) Protein–protein interaction network of the differentially expressed genes (DEGs)  Click here for additional data file
Genes (115): VCL, LCE3A, AMOT, CPT1C, GREM1, RAB3B, WNT5B, SLC16A3, ARG2, NECTIN3, CBLN1, IGFL1, MSC, TIMP3, TP53I11, RNF150, CSDC2, ZFHX4, PLOD1, P3H3, KRTAP1-5, CSF1, PITPNM2, SMIM43, IGFL2, ACOD1, KRT34, LCE3E, FOXF1, FOXD1, PLA2G4D, FARP1, ARMCX4, KLHL38, FBN2, BCAT1, LAMC1, ITGA11, CACNA1C, RNF112, CBARP, CRLF1, DEFB104A, PCDHGA12, C6orf15, KRT84, KCNS1, SV2A, LCE3C, FGF5, SLIT2, PACSIN1, LPAR1, CCL3, MKX, GATA6, PLA2G2F, SERP2, HSPB3, SNX18, CCDC71L, RND3, RETN, KIRREL3, CCL24, IGF2BP3, PCDHGC3, BAG2, LCE2B, DSEL, INSYN2B, NKX3-1, SERPINE2, GDA, PLPPR1, CCNJL, RNASE7, NACAD, REEP2, CARD18, CIDEA, VGLL1, RGMB, ZC3H7B, WFDC12, GFRA1, CTXN3, HHIPL1, VASN, SIX1, PRKAA2, TGFB2, VEGFC, MMP17, VPS37D, NQO1, INSL3, MEIS3, LOXL2, STAC2, SPIC, SMURF2, PTGS1, FRMPD1, ITGA8, TM4SF20, AIFM2, SDS, NLGN1, OXTR, TRIM49C, TRPV3, FKBP10, SAMD11, PFN2
